Source: Rummagene, which extracts columns of genes from supplementary tables. Genes are given as human symbols even where the study used another organism, and not in the table's order.

Genes (15): GAPDH, HPRT1, JAK1, JAK2, JAK3, SOCS1, SOCS2, SOCS3, STAT1, STAT3, STAT4, STAT5A, STAT5B, STAT6, TYK2
Column: v1.xml-Table_2-Gene

Paper: PMC13576232
